Gene lists read by software from the paper's tables and supplementary files (Rummagene). Names were converted to human gene symbols, whatever the organism studied; row order is not kept.

Genes (212): ABCB5 ABL1 ADAMTS15 ADORA1 AFF2 AGMAT AK1 AMOT ANGPTL2 ANK2 ANKRD22 AOX1 APMAP APOL3 ARHGAP6 ASPN ATP11C ATP1A2 ATP8A2 ATRN AUTS2 AXIN2 BEND5 BRI3BP C1QTNF2 CACNB3 CALHM6 CAPN6 CBX1 CCNJL CCR10 CD8A CDCA7 CDKN2B CERS2 CFAP58 CIMAP3 CLCN4 COBL COL25A1 COL3A1 COLEC12 COX4I2 CRMP1 CSDC2 CTBS CTPS1 CXCL10 CXCL9 CYP26B1 DCLK1 DDT DES DKK2 DNAH10 DNM1 DUSP15 DYNC2I1 EBNA1BP2 ECI2 EDNRA EFNB3 EFS EPDR1 EPHB3 FBLN1 FDPS FGF10 FHL1 FILIP1 FLRT3 GALM GALNT18 GAS1 GCH1 GEM GLDC GLI3 GNPNAT1 GPC4 GREB1 GTF2A1L GUCY1A2 GZMK HEYL HIGD1B HMCN2 HS6ST2 HSPB3 HTR2A ID4 IFNG IGSF10 IL17D INSYN1 IRX6 ISLR ITGA8 KANK2 KCNJ10 KCNQ3 KCTD7 LAG3 LAP3 LARP1B LPL LRRC2 LRRC32 LRRC66 LTF MAGI3 MAPT MCEMP1 MGAT2 MITF MMP28 MMUT MOK MS4A15 MT1E MTURN MYH14 MYLK2 MYO7A MYOC MYOZ1 MYOZ3 NACAD NKG7 NLGN1 NLRC5 NMT2 NUDT5 NUS1 OBSCN PAICS PATL2 PCCB PCDHGC4 PDPN PDZRN3 PFKFB2 PHLDA3 PLA2G2D PLPPR2 PLPPR4 PLXDC2 PMEPA1 POU2AF3 PPIF PPP1R14C PRODH PRRT4 PRRX1 PYGO1 RADIL RARA RASD2 RASL12 RDH11 RGMA RGS2 RNF122 ROBO4 SALL2 SCARB1 SCCPDH SCN2B SCN4B SDHB SEC23B SEPTIN5 SERTM1 SFRP4 SGCD SGCG SGPP1 SHROOM4 SIGLEC11 SIGLEC16 SIGMAR1 SIPA1L2 SIRPG SLAMF7 SLC23A2 SLC25A1 SLC46A1 SMARCD3 SMTNL2 SOX4 SRPX ST8SIA2 STAT1 STYXL2 TCEAL7 THRA TLL2 TMEM233 TMEM240 TMEM98 TNNT3 TNS1 TOMM34 TPPP3 TRPC6 TSNARE1 VANGL2 VASH2 VSTM4 ZNF454 ZNF471 ZNF610
Column: 41467_2022_30874_MOESM5_ESM.xlsx-Supplemental_Data_3_3_25_22-ensg
Caption: response (responders) versus non-responders across time points, of which 67 genes were upregulated (Fig. **3**)  Supplementary Data 3

Genes (211): ABCB5 ABL1 ADAMTS15 ADORA1 AFF2 AGMAT AK1 AMOT ANGPTL2 ANK2 ANKRD22 AOX1 APMAP APOL3 ARHGAP6 ASPN ATP11C ATP1A2 ATP8A2 ATRN AUTS2 AXIN2 BEND5 BRI3BP C1QTNF2 CACNB3 CALHM6 CAPN6 CBX1 CCL4 CCL4L2 CCNJL CCR10 CD8A CDCA7 CDKN2B CERS2 CFAP58 CIMAP3 CLCN4 COBL COL25A1 COL3A1 COLEC12 COX4I2 CRMP1 CSDC2 CTBS CTPS1 CXCL10 CXCL9 CYP26B1 DCLK1 DDT DES DKK2 DNAH10 DNM1 DUSP15 DYNC2I1 EBNA1BP2 ECI2 EDNRA EFNB3 EFS EPDR1 EPHB3 FBLN1 FDPS FGF10 FHL1 FILIP1 FLRT3 GALM GALNT18 GAS1 GCH1 GEM GLDC GLI3 GNPNAT1 GPC4 GREB1 GTF2A1L GUCY1A2 GZMK HEYL HIGD1B HMCN2 HS6ST2 HSPB3 HTR2A ID4 IFNG IGSF10 IL17D INSYN1 IRX6 ISLR ITGA8 KANK2 KCNJ10 KCNQ3 KCTD7 LAG3 LAP3 LARP1B LPL LRRC2 LRRC32 LRRC66 LTF MAGI3 MAPT MCEMP1 MGAT2 MITF MMP28 MMUT MOK MS4A15 MT1E MTURN MYH14 MYLK2 MYO7A MYOC MYOZ1 MYOZ3 NACAD NKG7 NLGN1 NLRC5 NMT2 NUDT5 NUS1 OBSCN PAICS PATL2 PCCB PCDHGC4 PDPN PDZRN3 PFKFB2 PHLDA3 PLA2G2D PLPPR4 PLXDC2 PMEPA1 POU2AF3 PPIF PPP1R14C PRODH PRRT4 PRRX1 PYGO1 RADIL RARA RASD2 RASL12 RDH11 RGMA RGS2 RNF122 ROBO4 SALL2 SCARB1 SCCPDH SCN2B SCN4B SDHB SEC23B SERTM1 SFRP4 SGCD SGCG SGPP1 SHROOM4 SIGLEC11 SIGLEC16 SIGMAR1 SIPA1L2 SIRPG SLAMF7 SLC23A2 SLC25A1 SLC46A1 SMARCD3 SMTNL2 SOX4 SRPX ST8SIA2 STAT1 TCEAL7 THRA TLL2 TMEM233 TMEM240 TMEM98 TNNT3 TNS1 TOMM34 TPPP3 TRPC6 TSNARE1 VANGL2 VASH2 VSTM4 ZNF454 ZNF471 ZNF610
Column: 41467_2022_30874_MOESM5_ESM.xlsx-Supplemental_Data_3_3_25_22-target_id
Caption: response (responders) versus non-responders across time points, of which 67 genes were upregulated (Fig. **3**)  Supplementary Data 3

Paper: PMC9203519
